Paper: PMC11101461
Source: Rummagene, which extracts columns of genes from supplementary tables. Genes are given as human symbols even where the study used another organism, and not in the table's order.

Column: 41540_2024_371_MOESM7_ESM.xlsx-Table_S5-Unnamed_1
Genes (105): AGAP1, AKIRIN1, ARHGAP10, ARHGEF7, BCAP29, BNIP3L, BTBD1, C1orf159, CASP3, CD74, CLASP1, CLCN6, CNOT12, CNTFR, COL12A1, CREBBP, CSNK1D, CUL5, CYC1, CYTH1, EIF4EBP2, EMILIN3, EPC2, EPOR, EXT2, FAM13A, FDFT1, FRS2, GABBR1, GAD2, GPR107, GRK5, GRN, GXYLT1, HIPK2, HMGA2, ID3, IER5, IFITM1, IQCE, KDM4B, KHNYN, KIF26B, KLF12, LAPTM4B, LMTK3, LRP2, LRP3, LRP4, MEGF9, MEX3D, MGAT5B, MYO7B, NCK2, NECAB1, NPC1, NPEPL1, NSD3, ODAD1, OR10H2, OXR1, PIP4K2A, PLD6, PLXNB2, POLL, POM121, PPP1R14C, PRKCB, PTOV1, PTP4A2, RABGAP1L, RBM15B, RCC2, RIMS3, RNF44, RPL18, RPL35, SENP6, SF3B1, SLC1A5, SLC20A1, SLC36A1, SLC43A1, SLC8A1, SLIT3, SOBP, SPIRE1, SPTBN4, THADA, THUMPD1, TIAM1, TLE4, TRIM27, TSPAN14, TTC39A, TTYH3, TUBB, TULP4, TYK2, VPS8, WAC, WWC2, ZBTB10, ZBTB40, ZNF766

Column: 41540_2024_371_MOESM8_ESM.xlsx-Table_S6-Table_S6_Interaction_network_node_attributes_It_includes_associated_diseases_and_prognostic_correlation
Genes (117): AGAP1, AKIRIN1, ARHGAP10, ARHGEF7, BCAP29, BCL3, BNIP3L, BTBD1, C1orf159, CASP3, CCND1, CD74, CLASP1, CLCN6, CNOT12, CNTFR, COL12A1, CREBBP, CSNK1D, CUL5, CYC1, CYTH1, EIF4EBP2, ELF3, EMILIN3, EPC2, EPOR, EXT2, FAM13A, FDFT1, FOXA2, FRS2, GABBR1, GAD2, GLI1, GPR107, GRK5, GRN, GXYLT1, HIPK2, HMGA2, ID3, IER5, IFITM1, IL1B, IQCE, KDM4B, KHNYN, KIF26B, KLF12, LAPTM4B, LMTK3, LRP2, LRP3, LRP4, MEGF9, MEX3D, MGAT5B, MYCN, MYO7B, NCK2, NECAB1, NPC1, NPEPL1, NR2F1, NSD3, ODAD1, OR10H2, OXR1, PIP4K2A, PLD6, PLXNB2, POLL, POM121, POU2F2, PPP1R14C, PRKCB, PTOV1, PTP4A2, RABGAP1L, RBM15B, RCC2, RIMS3, RNF44, RPL18, RPL35, SENP6, SF3B1, SLC1A5, SLC20A1, SLC36A1, SLC43A1, SLC8A1, SLIT3, SOBP, SPI1, SPIRE1, SPTBN4, TGFB1, THADA, THUMPD1, TIAM1, TLE4, TRIM27, TSPAN14, TTC39A, TTYH3, TUBB, TULP4, TYK2, VPS8, WAC, WWC2, ZBTB10, ZBTB40, ZEB2, ZNF766

Column: 41540_2024_371_MOESM8_ESM.xlsx-Table_S6-Unnamed_4
Genes (117): AGAP1, AKIRIN1, ARHGAP10, ARHGEF7, BCAP29, BCL3, BNIP3L, BTBD1, C1orf159, CASP3, CCND1, CD74, CLASP1, CLCN6, CNOT12, CNTFR, COL12A1, CREBBP, CSNK1D, CUL5, CYC1, CYTH1, EIF4EBP2, ELF3, EMILIN3, EPC2, EPOR, EXT2, FAM13A, FDFT1, FOXA2, FRS2, GABBR1, GAD2, GLI1, GPR107, GRK5, GRN, GXYLT1, HIPK2, HMGA2, ID3, IER5, IFITM1, IL1B, IQCE, KDM4B, KHNYN, KIF26B, KLF12, LAPTM4B, LMTK3, LRP2, LRP3, LRP4, MEGF9, MEX3D, MGAT5B, MYCN, MYO7B, NCK2, NECAB1, NPC1, NR2F1, NSD3, ODAD1, OR10H2, OXR1, PALS2, PIP4K2A, PLD6, PLXNB2, POLL, POM121, POU2F2, PPP1R14C, PRKCB, PTOV1, PTP4A2, RABGAP1L, RBM15B, RCC2, RIMS3, RNF44, RPL18, RPL35, SENP6, SF3B1, SLC1A5, SLC20A1, SLC36A1, SLC43A1, SLC8A1, SLIT3, SOBP, SPI1, SPIRE1, SPTBN4, TGFB1, THADA, THUMPD1, TIAM1, TLE4, TRIM27, TSPAN14, TTC39A, TTYH3, TUBB, TULP4, TYK2, VPS8, WAC, WWC2, ZBTB10, ZBTB40, ZEB2, ZNF766
